Paper: PMC10216210
Source: Rummagene, which extracts columns of genes from supplementary tables. Genes are given as human symbols even where the study used another organism, and not in the table's order.

Column: brainsci-13-00780.nxml--Subject
Caption: [32,35]. The performances of the models using these four hyperparameter sets are shown in **Table 7**  Performances of FB-CCNN and benchmark methods using the Benchmark dataset. FB represents the filter bank number, and ch indicates that the hyperparameter set is channel number basedS1S2S3S4S5S6S7S8S9S10S11S12S13S14S15S16S17S18S19S20S21S22S23S24S25S26S27S28S29S30S31S32S33S34S35Average
Genes (19): RPS16, RPS19, RPS26, RPS5, RPS25, RPS24, RPS15, RPS28, RPS20, PSMD1, RPS18, RPS27, RPS21, HTR1E, RPS29, RPS13, RPS17, RPS23, FAU
